Paper: PMC11049293
Gene lists read by software from the paper's tables and supplementary files (Rummagene). Names were converted to human gene symbols, whatever the organism studied; row order is not kept.

Column: genes-15-00452.nxml-Table_1-Protein
Genes (32): ZRANB2, EXOC3, SCYL2, EIF3I, CLTC, GMFB, AP2A1, COMMD9, RPS21, AP2A2, EXOC8, PARK7, PYCR1, DMXL2, SNAP91, EIF3L, RPSA, AP2B1, YWHAG, NRXN1, EIF3E, OCRL, HIP1, EXOC1, ECHS1, ITSN1, RPS28, SACM1L, EIF3C, EIF3H, NAXD, ARMC1
